Paper: PMC8066490
Gene lists read by software from the paper's tables and supplementary files (Rummagene). Names were converted to human gene symbols, whatever the organism studied; row order is not kept.

Column: 12885_2021_8203_MOESM4_ESM.doc-0-Unnamed_0
Caption: on the basis of 210 patients in the learning set (Additional file 5) (Fig. **4**)  Additional file 4 Table S1 These 23 RNAs with their corresponding coefficients and univariate analysis result between gene expression level and lymph node metastasis level. p-values are based on t-test
Genes (23): BAG3 CLCN4 CLTB FOXN2 GDPD3 GOLGA8A GTPBP8 IGFBP2 KLHL28 PABPN1 PARD6B PIK3R1 RHOA RSRP1 SPTBN5 TMEM163 TOP6BL TRAPPC10 TRPA1 TXNDC11 USP10 ZNF26 ZNF74
